Gene lists read by software from the paper's tables and supplementary files (Rummagene). Names were converted to human gene symbols, whatever the organism studied; row order is not kept.

Genes (16): IGF1R PAX3 GHRHR PSEN2 BAIAP2 ATN1 LEP TGFA NOXO1 PAX7 MAN2B1 SCG5 TOR1AIP1 CAST PTMA CCL20
Column: gkp220.nxml--Gene
Caption: which includes interesting examples of tissue-specific variations of the isoform ratio. As shown in **Table 7**  Predictions of the 14-feature BN on experimentally studied cases from the literature (30)DRPLAGHRHRBAIAP2PTMAIGF1RPAX3PAX7LEPDNMT1 (Mouse)CASTMAN2B1PSEN2LAP1BNOXO1CCL20SGNE1TGFA

Genes (2368): PTPN6 ANKS1A MEF2B EML3 FSIP2 MSH4 SCN4A B3GALNT1 MAP4 PPM1B SLC25A12 CASKIN2 LY6G5C CYP2F1 UNC79 ATXN7 PTPRK MLST8 XRN1 ZMYM4 JAM3 GABBR1 OCRL SAAL1 MINDY2 ABCA9 TEP1 SEMA3G GALNT8 MYH7B PTPRN ENPP6 ZNF483 CDON RBL1 FTL KRT31 KRT3 IL36R FLT4 CD19 MMP17 MEP1B JPH1 PPAN ADGRB3 ARAP1 ANOS1 ZNF407 SLC35H1 ABCC6 PBRM1 ARVCF MAP3K19 STX4 MS4A10 RAD54L2 TLN2 GAREM1 FGR SECISBP2 ZNF266 EDA2R KIF23 HNRNPC DNMT3L FCRLA HS2ST1 CACNA1B COL2A1 EIF2B3 CYP2B6 CSTL1 LTBP1 PABPC4 ZNF462 ACTL6B ITGAV IPMK LIG1 VPS26A ABCB8 PDGFRB CAD KRT2 SPCS2 RPLP1 GRIK1 CMTM3 HTT OPHN1 RAD54L ERCC6 RERE GAN HMGA1 ARID2 TRPC3 KSR2 MAP3K5 DOCK4 POLQ TCF7L1 PDE11A KIF1C TYW1 TCN1 OPN4 STK36 ANO8 ENOX1 PLCXD1 SPINK7 SPAG1 MDN1 CKAP5 TCF7L2 CACNA1G JAKMIP2 XPNPEP2 INTU SF3B2 STARD13 TRAF3IP3 SIDT1 CLEC9A CHRNB1 PNLIPRP3 CACNA1F ANKRD30B ACVRL1 PACSIN1 ACTR1A DACH2 GRIN2C USP13 ZDHHC20 DMRT1 KDR RMDN2 SRCAP VIPR1 YEATS2 HMGN2 ADCY6 LCTL FUT1 PTPRC KIF6 BRINP2 DAAM2 NUP188 ASMT HSPG2 GCSAM HLA-DQA1 CCDC93 PDZRN4 PIEZO1 KLC3 ATP6AP2 EIF3C SYTL4 CFHR5 SELENOW MLXIPL ZNF69 RBAK ILDR1 CNMD IL12RB2 RBFOX3 EGFL7 METTL4 WFDC12 CARD9 ALOXE3 PPP2R2A ANP32B ZNF45 TRDN DNAH8 BTG3 TOGARAM1 ZSCAN31 ALLC ACSM1 SLC5A2 TBX22 ARID5A HIF3A SP7 PRRC2A ARPP21 LMBRD2 CTNNA2 KIF11 DNAJC24 IL18RAP PRDM16 SORCS3 CEP152 BCO1 LZTS3 KRT86 ZFP69B CYP7B1 MRPL52 CACNA1D VTCN1 HAUS8 BAZ2A ZNRD2 ZCWPW1 SLC13A2 WDR19 ACTR2 RBP1 ADGRG6 HEATR1 RASSF4 DDX10 TOP1MT CYB561A3 SPTBN4 RBFOX2 PARVB SORCS1 DOCK6 MYL5 SCP2 PIK3C2G CRAMP1 CASP5 MYRIP MYBPC2 CELF3 ABO CLEC4M CCAR2 SLC9A5 RAB41 ATP11C GOLGA6A SLC11A1 ZBTB16 CCDC62 RPS6KA5 HLA-DRA SHANK1 SEC23B RNASE13 BMPR2 PUM1 ALAS1 RAPGEF1 SLC27A1 DLG3 SELE TPR PKN2 ITGAD LDLRAD3 PTMA ASIC4 EXPH5 STRA6 ZFX USH2A ZNF146 TXNRD1 ACTR5 PCGF3 RBM39 CDK7 SEC14L4 ADA KLHL14 RSL1D1 GDPD2 USP9Y QPCTL KLK12 EVI5 ENPP4 NKD2 PDCD1 ANO7 AK7 KRT71 CORIN STYK1 BBS2 NCKIPSD TBX15 SYNGAP1 NMS ADAM22 DDX3X ELL3 BCKDHA PPFIA3 KANSL1 PRAMEF7 SP100 NAA15 CLNK SLMAP XRCC6 SGIP1 CASK SLC2A7 DHODH NPY5R CENPI MCAM TPH1 PTPRZ1 HNF4G ZNF670 MCTP2 ARHGAP5 TRIM72 PKIG RBM17 KCNQ2 ZNF34 SPTA1 GCM2 GALNT16 RPLP2 OSBPL5 SLC8A3 SLC28A2 ASCC3 DRP2 PRDM11 CD160 PTPRU FER CTNND2 TIMELESS EPB41L5 SLC14A2 DCBLD1 GFI1B ZNF222 CAMK1G SLC25A36 DSG1 GLYR1 ACP5 RBM27 COL17A1 PSD GARNL3 ZNF383 KIF21B KIF7 LRRC24 FAT2 SH3TC1 RASGRF1 HCFC1 NHERF4 TOM1L1 SMPD1 GJB5 SYTL5 CDH7 CD83 RFX1 PCGF6 MRPL46 ARFGEF2 MTR TMEM63C NME9 FMO2 CALCOCO1 QSER1 BAG6 DCLK1 SOS2 NECTIN2 MYLK TF PLA2G4B ABCA1 SLCO1B1 PLB1 MCF2 TCF23 SLC17A3 DNAH7 WNK2 LRIG1 CDC45 TRAIP MBD5 STRIP1 FRAS1 ZBTB32 NPHP3 GLI3 DLG1 MMEL1 RAB40A PGAP1 AHSG PER3 PLXNA1 ABCF1 TFAP2E FZR1 MAN1B1 ILF3 NEK5 LARP4 PLEKHA7 STX19 GRK6 GBF1 ODF2 ZNF341 REPS2 COPS9 ITGA9 SBF2 MELTF FMO1 SLITRK5 VAV1 IGLL1 OSMR FSTL5 SUPT5H PDHA1 CCT3 ICA1 ZFHX3 SIPA1L3 PFKM PFAS TUBA4B ADCY4 TLE5 MIEF2 ALKBH3 NTHL1 NMB FUT8 NEK8 CD207 CABLES2 RNF6 ZDHHC1 CARD11 GAB3 CASP14 MORF4L1 STX1B SAMSN1 FOXN4 TNFRSF13C PPEF2 CATSPER3 SNX2 CFAP263 MMRN1 CANX DNHD1 AOX1 EYA4 SKI CNGB3 HELQ TRPC4 CNTRL VWA2 SNX8 AGO4 SLC9A3 ARL9 ATP8B4 KLF12 SPAST ANKRD26 CACNA2D2 LSM7 FBXL14 GALNT18 TRIM43 ITPR1 KIAA0586 MST1R CD274 HIP1R JAK1 PRDM5 TNC ABL2 NCOA3 NXPE4 CATSPER2 AGL ABCB1 FKBP7 LUZP1 LSM10 CDK13 TNFRSF8 GLT6D1 MUC7 MICAL2 PIWIL3 ASPH KATNB1 EPHA8 TSPOAP1 MMP27 F8 SIPA1 DGKQ CGNL1 TRIM40 PTPRJ APC2 ARPC3 GLRA1 RPS6 ERN1 SLC26A9 TPTE2 DOLPP1 TIAM2 EFNA4 BRD9 SEPTIN3 B3GNT3 AGAP2 VIT FCGR3A HP CUX2 SAMD4B PLCD4 RTEL1 FBXL5 LRRIQ3 ZNF282 BTBD8 TANC1 RBBP4 SIGLEC1 WHRN KATNIP ADAMTSL1 TRPM5 NLGN4X SELP ABLIM2 MUS81 MOV10L1 SERPINE2 STAB1 GPR34 TNN GET3 POU6F1 ASIC5 TMEM225 ROBO3 XRCC1 ATP4A EFCC1 HERC1 FAM13A EIF3E GLRX3 KCNN1 FRMPD1 MYO9A LRBA CAVIN3 MAP4K4 LPO CSAG3 WDR35 EPG5 APOL3 EPHA1 SIRPD TRA2A ABCG1 DBN1 PUM3 SEMA6B WDFY3 SGCZ RPGRIP1 MTO1 USP28 DHX34 MTUS2 TEX10 TAF1C ZNF410 SUN2 NECTIN4 DOP1B DERL2 FOXP2 CIC ANXA4 TFPI2 ATXN3 ATP8B2 DCDC2 PCF11 BBS9 HNRNPL UAP1 PCSK1 TMCC2 XDH PPP2R5D KRT78 NT5M CAMTA1 CCDC69 TEX13A SSX2IP LCT KIF12 PLA2G4F ZNF655 PUM2 IKZF1 KDM3B IQCH IER2 TRPA1 DGKB PLXNB1 SAT1 ETV2 MBD1 PPIP5K2 MED12 RALGAPB IGSF3 MIA2 ST3GAL1 SLC2A1 SLC37A1 CYP21A2 MAST3 GNA14 IARS1 CCL17 GREB1L ASXL1 HDAC1 FARP2 SPDYA KCNH2 TBKBP1 KRT18 NSMCE1 YAP1 DRC11 PHLPP2 DYNC1I2 HAS1 PKHD1L1 HCN4 ZNF189 EYS PDE6H LRRN2 RGL2 HNRNPA3 RPP30 ENPP5 CDKN3 ANKZF1 MS4A13 OFD1 MYT1L EVC CALCR FBXO38 TRIM48 CDH2 PTPRB MAEL ANAPC4 GRIP2 PTGER3 SEMA6D CR1 FOXP4 SP140 RABGAP1 NIN PGGT1B IKBKG ABI2 VPS4A CFTR CBX5 ZEB2 UGT2B11 SELENON METTL27 NRG3 TACC2 HERC3 ADAMTSL5 C3AR1 SLC22A17 MYH6 KCNQ4 IGDCC4 NAP1L1 STAT2 UBR1 CPAP GAP43 PRDM8 ERCC2 ZNF140 PIGH NF1 GABPB2 PLXNA3 SPATA9 SYCP1 CHD9 PLIN3 KHDC4 HAPLN1 TRPV5 ESPL1 FLACC1 RAB3IL1 ARFIP2 CELF6 STAT4 CLEC12A GOLGA8B LETMD1 KRT74 DLEC1 FRMD5 PLEKHH2 ZNF570 ADORA3 KRT77 ZNF646 SCMH1 LMAN1L GOLGA6B CNOT6 HERC2 DMP1 OTOP3 THADA MSTO1 NSRP1 PIP4K2C KALRN RPS6KB2 MCOLN3 CAMK2G PDE4DIP DCAF6 CNOT1 CCDC38 EIF5B USP11 XPO7 MERTK PROX1 SIL1 BLVRA SLC35F1 SPEN KRT76 CCNC KCNJ14 RASAL1 COL4A3 WDR17 RIPK4 ATP2B2 P3H1 ROBO4 HSD11B1L RALGAPA1 LTN1 ZNF596 IL12RB1 PSMC4 RNF32 TMEM132D PMVK SGTA TACC3 PXYLP1 TBC1D21 VPS13D ADAM7 PCDH7 DYDC1 STRAP ELP2 MAN2C1 RHOBTB2 ADCY8 SOX6 CACNA1H GREB1 ZNF709 XYLT1 PRG2 SAP130 IFT27 NTNG2 SHROOM2 TRAM1 PRKRIP1 BRD10 SCO1 CARD8 LHCGR DPPA3 SZT2 IFNL1 TBX6 TCERG1L LRRK1 LEP USP35 HAVCR1 TDRD1 PLCB2 LMLN CGN PARD6B CTDSPL2 ARPC2 HIPK3 CHEK2 CLNS1A MLLT1 LRRC56 SGPL1 GAL3ST1 IMPDH1 ATP13A2 RDH16 SLC12A2 CDH18 DNAH5 IRX5 AP1B1 SYCE1 SPOCD1 INCA1 MARF1 IFT38 PARP9 ARHGDIB NPFF HERC4 CUBN IRF7 CHORDC1 DGKZ SUFU AMPD1 HDAC6 WFDC11 EYA1 NIPBL GRID2 FAM53C ZNF311 TCEAL9 SEMA3D PPP1R12A JAK3 NPAS1 CEP250 ADAMTS7 TRAF3IP2 RPH3A REL ZNF705A PAX2 TNFRSF11A IPCEF1 PDE4B F11R HR NAALAD2 GOLGB1 NAALADL1 PKHD1 HECW1 LTBP2 CD34 ADGRE3 HMG20B NRG2 BRD7 NCOA1 IRAK3 STRC LMTK2 MASP1 RABEPK CECR2 RNF10 LRRC43 ABTB2 SCTR THOC5 GALNT11 VEPH1 DCAF8 KLK4 TSKS TPX2 DBNL LRP1 NEK10 RANBP10 MTHFR LRRFIP2 MUC16 EPB41L4B STAB2 CROCC NHERF2 MEPE POLR1C TAS1R3 UTP20 FMN2 DUOX1 KIAA1755 NR1H4 DNAH2 IQCF1 OTUD4 POLL SCNN1G FCAR CIRBP DNAH1 HERC5 CACNB3 COL28A1 MVK ADAMTS19 GRIP1 TRIOBP TRIP10 SH3TC2 EPN1 ASIP ZNF517 GATA6 FGFR1 AZIN1 ELMOD3 SLC12A1 SLC27A5 CSAD TMEM39B MEFV UBA1 TULP1 FGF20 RASGEF1C CYP26C1 SNX17 ZNF530 EXTL2 OTUD5 DRAM2 ASB16 TPD52L2 OR13A1 CUEDC2 TRIM55 DNAAF11 ADAM15 KCNQ5 CNOT3 ZNF23 SYNJ2 FANCM STAMBP CHD8 TLE3 LPIN3 STAT3 TMEM138 CABLES1 NIBAN3 OBP2B ATP9B ZNF711 RAD51 RAPSN TNXB SLC6A14 ISX ZNF354C ZNF641 CACNA2D1 LRIT1 TEC ZNF589 CRLF2 ARHGEF10 DCC PRAMEF1 ARHGAP6 MAP2 CFAP251 PDIA4 AFF3 DOT1L MGAM PODXL2 MYH15 CCDC81 NCOR2 COL20A1 TLE1 MRPL38 BCORL1 TOR2A FHIP2B MFN1 NSG1 CLCNKA FGF1 TP53BP2 ZNF618 CELSR1 RAP1GDS1 LRSAM1 ANKRD11 ITGB6 SYCP3 TULP2 SHANK2 ZNF135 CFHR4 RPS6KL1 PDZD2 SCEL LAMB4 IL20RB CHTF18 MAN2B1 LPCAT2 ULK1 LRRK2 PCNX1 PLA2G4C EEA1 MTCP1 JOSD2 TBC1D2B NLRX1 CNTN3 PANX2 GGT1 PDE1A MATK DCHS1 LRPPRC HECA UNC13B MEGF8 SIGMAR1 EPO IL18R1 PHIP WASHC4 EEIG2 ARL13B NXF2 SPATA3 CLK4 RIN3 KIF13A ARAP2 BBS7 WFDC3 GJA5 PSD2 KLK10 RASA1 DBF4 TSPAN1 STK25 PRMT1 ANKS1B LTO1 VAMP4 THYN1 GNPAT RNF130 ELAVL2 CDH11 STRADB SRMS CDHR2 PLA2R1 SLC6A2 TMPRSS15 ABCG5 GRIN2D RGR FOCAD ZCCHC17 UBR4 ZNF396 QPRT KYNU HS3ST2 SRPK2 GABRB1 DSCAML1 RLIM TENM1 WFDC9 HDAC10 CDC7 HYAL1 ZNF202 MYBPC3 KATNAL1 ADAMTS9 SLC27A6 CEP350 TIMM44 BEST4 HMMR CBLN2 TMEM132C IGF1R PLEKHH1 ANKRD44 CCL14 LAMC2 ZBTB10 ATN1 ZFYVE26 SYNGR4 OR1J2 TRAPPC12 CCDC88B ADM RAPH1 PAX7 ELMO1 IFNL3 MPP7 HHIPL2 PDE8A PCSK7 ANKDD1A ROCK1 AIMP1 P2RY2 ZNF674 SETDB1 CTTNBP2 NEB LGSN FOXN1 PCDH12 RTL4 SOS1 LDLRAD1 GIGYF1 CIT HMCN1 NOX3 SPTBN2 CASP4 SOCS4 STK40 IQGAP2 ALG8 INTS10 SLC22A4 DNAAF4 RBM33 PRLR CDC16 LYPD3 SAMD11 UNC5C PRAMEF9 ESS2 WDTC1 CASP10 ENPP1 ENPP3 GEM PTCH2 RANBP9 TJP3 PSMD9 NR2C1 GAB2 ARHGEF18 DLGAP4 PRAMEF4 FGD2 ATM CAPN13 TDRD3 MYO5C CCDC27 FSCN2 LUZP2 LAS1L TGFB1 ZNF346 DMC1 AMTN CCDC191 MTF1 TARBP2 S100A14 DLGAP1 TCF4 EML5 SORL1 TMEM63B MDFIC KMT2A TUB C11orf86 DGKG MAP1LC3C LCN8 FLNC GNGT1 SPINK5 PHF7 USHBP1 ESRP2 NTSR2 DST E4F1 DYNC1I1 CAPN12 GCKR MACF1 SLCO1B3-SLCO1B7 CELF5 ZNF133 HHLA1 TPTE CLCN6 INCENP ABCB11 ZNF221 NPAT MACROH2A1 NFYA WDR49 HOXB3 CC2D1A LOXHD1 NBEAL1 CCDC18 CHD6 TXNDC8 LAMA5 PAPPA2 SLC13A4 PAN3 N4BP2 SIRPB1 ACOXL LRP10 EPHA3 ESPN ZNF333 HUWE1 PNLDC1 DSC1 FKBP6 LYPLAL1 EHD1 NIPAL2 SPINK4 IGFL2 LARS1 F13B WHR1 CENPE ITGA2B ENPEP UMODL1 SRGAP3 SLC7A4 LRP2BP PDE8B CDAN1 MYOC ANK2 KLK9 PZP SLC35D3 RIPOR1 ZNF382 SEMA5A METTL15 ANKRD23 COLEC10 MAP3K6 GRM1 BEST2 SCUBE3 CCDC43 KSR1 CDH19 GTF3C1 MKLN1 MYF6 ADAP1 GRIK3 EBF1 RYR1 ARHGAP31 KIF5A ZNF343 RPL3 ABCE1 ATP11A DROSHA GAB4 HAGHL MYO18A AGBL3 DCST2 EFCAB3 CIAO3 CCDC57 PSIP1 ATP1B4 SEMG1 CSNK1G1 LIMA1 TAX1BP1 PREPL GSDMD FGF3 BAALC HFM1 HEMK1 TPCN2 SLC6A1 CRHR2 USO1 PITX2 TRIM49 KNTC1 IDS UQCRC1 TPM2 NUP210L SEMA5B PIK3R1 SLC6A18 ECT2 HELZ2 MAP3K9 ANKRD27 LAYN GPT KIAA1958 CACNG6 PAX4 CLEC10A WNT5A SDCBP PLAUR PPP6R2 SPARC DTNA RPL10A MSLN GLIS1 XIRP2 NOM1 MFSD2A ZNF236 KRT83 EP400 RBMY1A1 COL5A2 ANKRD13A AQP8 ERN2 TRIM54 AAK1 TEX13B ROS1 RIC1 TCF7 ZNF445 ARID1B MCC HYPK CYP3A43 SLC17A4 NDUFV2 STYXL1 ANKLE1 INSRR DUOX2 CBFA2T2 RBPJL KRT73 LGALS12 VGLL3 SLC2A4 ENO1 AKAP8 CPSF6 APOBEC1 ADGRL1 ATOX1 ITSN2 GRK2 SPTBN5 TRIM7 KIF25 SYT5 SYNE1 AKAP6 UNC5A GALNT9 PAX8 PHTF2 ING4 ITGB8 ARHGAP32 FUS KRT85 MT4 CDO1 CDC42SE2 ALOX12 ADCY1 MRO PPP1R12B CELF1 GDPD5 ARFGEF3 EPHA7 DZIP1L ZNF441 TMEM131L SLC12A3 D2HGDH WDR72 ZSCAN5A ARID3B HYDIN PYCR2 RSBN1 INSR OC90 SPATA16 MITF DBX2 EIF3L RPSA DOP1A PKD2L2 ATP2A3 KRT9 RBM24 KIAA0232 RC3H1 L3MBTL3 LRRC27 RASGRF2 CAGE1 ZNF284 TOMM20L TUBGCP5 PACSIN3 RFTN1 TSGA10IP SPTB RGSL1 CCL16 SLC30A9 XPO6 NUMA1 ZFP82 IQGAP3 PASD1 PRODH2 KRT38 SLC5A7 ADGRV1 BCL11B CYP2A7 RIMS4 GRIN1 CIBAR1 RELA DNAJB6 TRIM69 LNPEP DPEP2 NOVA1 MDH1B COMMD4 LRP4 COL5A3 CLEC4C TSEN34 DNAJC5G PKD2L1 ZKSCAN5 HACL2 TMEM44 HTR7 SLC4A8 CEP192 RYR3 CPXM2 SYCP2 AMZ1 ART5 HERPUD1 LOC400499 NEK11 FBXO47 CALML6 YPEL4 FANCB TNKS DAAM1 RAB14 KNDC1 MARCHF5 PAPOLA APOH CDHR5 ITLN2 DENND4A SLC25A26 SLC6A5 CPNE5 SEC63 PROC ZDHHC11 CBFB SLC4A9 PIKFYVE DOCK9 DRC10 SNURF TNIP3 CRB2 ZBTB4 H1-8 SYTL1 TANK TGM6 PRKD1 RIC8B ACMSD LRRC42 FMNL3 TMEM144 ALMS1 PALM2AKAP2 PRTG MKI67 ADAMTSL2 PDE7A SCUBE2 MNT CDK5RAP1 PLAGL1 CHRNG CCDC125 AFF2 SUPT20H RABGEF1 C2CD5 ACP4 PIK3CB GLYATL2 ZDHHC9 PLS1 WNK3 HP1BP3 NDST3 ART3 SLC39A12 ATP7A CCDC63 TEK ARMC2 HMGB4 LYG2 PROM2 ST18 MSI1 ZBTB48 MADCAM1 EVC2 HIVEP3 BRD4 DLG2 B4GALNT4 TXK SGCE MGAT4C ZNF200 ATXN7L1 AFDN EPB41 SLFNL1 EPX ANKFN1 OTUD7A RIMS1 PIWIL1 SETDB2 KRT75 SLTM DSG3 DPP6 PHLDB1 TENT4A YTHDC2 PPOX SLC2A8 ITPR3 ABCA3 COL14A1 ORC3 ERBIN MDGA2 SPIN2A RGPD4 AATF ATR PER2 MLXIP LUZP4 WRN SGK2 ZNF233 DPH5 ATRX SEC24C CHCHD6 PRICKLE1 KRT72 ABI3BP UGT2B10 SCN10A MTHFD2L DNASE1 AKAP11 ATP13A4 RHOBTB3 HEMGN EIF1 FIS1 COL7A1 GFRAL GHRH NCOA6 PTPRS PRUNE1 SLC6A6 ETV3 ZSCAN20 CNOT10 TTLL9 CARMIL1 PEG3 TNS1 TM9SF4 MTERF4 PGF COL6A3 GPANK1 CENPF HCFC2 TRIM28 TMEM129 TEX11 ADAMTSL3 CLCNKB ZFPM1 EXOC3L2 B3GALNT2 TRPM8 SGO1 PSG2 MYO9B FLT3LG PKD1 KCNH8 SF3A3 ETV5 PNCK LHX8 DNAH9 PGPEP1 FGFR2 PRSS33 SORCS2 GRIK5 PDE6C PRKCSH CATSPERT NRK MEF2D FAT4 MYOM1 PMFBP1 SCAF4 TCF3 AMHR2 NLGN1 DMAP1 NADK CNOT12 HIC1 BCL9 SCRIB SUN5 PLXNA4 IPO11 NKAP TRIM15 FSD2 CYP3A4 COL19A1 NUDC FGFR3 TTC21A KCNIP2 SERPINI2 BPIFB6 TAPBP PLXNC1 STARD8 AMPD2 CRIM1 ADGRF1 SASS6 SALL1 BDP1 HHAT FXYD6 NCR1 ANP32E IPO8 HSPBP1 PLXNB3 PIDD1 RAB1A FBXO15 LIPI ARHGAP29 UBN1 WDR62 TPPP3 ZNF746 ALOX12B CEP164 RASEF JAKMIP1 LILRA2 CABYR GRIK4 SMARCC1 TRIM13 RGPD5 P2RX2 DARS2 KRT82 ZNF510 UBE2U INPP5E CACNA1S PLXNA2 AP3D1 PLCB3 UBA3 TFAP2B PES1 LYSMD4 SGSM3 ESRRA HYOU1 GABRA1 MX1 ALKBH8 DHTKD1 NPHP1 ZYG11B ARHGEF17 NRBP1 RNF17 PRX HOMEZ SYTL3 ALPK3 PITPNM3 MDM2 TMEM132A TBX20 LRP1B KMT2C DAPK1 ENPP2 PTPRD PALD1 IFFO1 PHF21A CTCFL CDK5RAP2 SLC34A3 DNTTIP1 IPO9 ADAMTS2 CHIA ARMCX4 ASTN2 PTH2R CAMK2D R3HDM2 NEO1 AARS2 CEACAM3 ATXN1 CNTN4 AGTR2 AP4S1 LZTS1 IFT54 AKAP14 COL24A1 CDK12 ST3GAL3 ADAMTS8 EIF4B EVPL FANCI LRRC31 KCNJ12 NFRKB FSTL4 GSTP1 LIMD1 NNMT GABRA6 GIGYF2 FKTN EFHB BCL2L14 DGAT2L6 TGFBR2 TCERG1 RANBP2 DGKI TNR TP53 REN ZNF260 PRG3 PLEKHN1 SLC22A9 PLEKHB2 SCN11A MBNL1 TTC29 SLC15A1 COL23A1 PCBP4 PPP1R26 PRC1 HNF1B PGRMC2 TRPT1 ZBTB7B KCNAB3 VPS13A LRP2 RALGPS1 BAHD1 EWSR1 TCOF1 DEFB119 LILRA5 APBA1 TACC1 MYT1 CD1D VASP CNTNAP3 PIK3CD SEZ6L GAS6 TRIM66 NHS TMPRSS6 MYO3A FOXRED1 ENC1 SIRT2 MYO18B FOXM1 BCAR3 ANO9 PTPN7 PKNOX1 GUCY2D STIL ANP32A SLC4A5 SLC24A4 DCP1A SNAPC4 UNC45B CCNP PDE4A KDM5D ACSL4 CDKL5 PDE4C AANAT CHRDL2 IL17RC UBA7 MPP4 AUP1 POLM BLOC1S2 REM1 TMC1 MXRA5 SLC13A1 SPATA21 PRKN PDE10A CNDP2 DIP2C GOSR2 ICOS ANO1 CLEC5A PSORS1C1 IBSP GALNT2 ZNF347 RIMBP2 RIGI CUX1 MAGI2 POLR3E SYNE2 CNGB1 CHRND PYHIN1 SMARCC2 ADAMTSL4 HSD11B1 BCL2L11 NMRK2 RGMB CASR BRCA2 NOS1 U2AF1L4 SLC20A2 TBX10 SMPD3 ZMAT1 TBX4 DHX9 MYH1 HOXD3 TTLL7 NANOG CLCN1 SLC22A8 TENT2 TNNT1 SMUG1 TRPV6 ATAD3A GHRHR ALG1 CHFR HCN1 PPM1J CDK20 KCNIP4 USP6 FAM156A SELENOV IRX6 TNNI2 PCGF2 PDZRN3 SCOC MRPL28 RASGEF1B USP31 KCNQ3 RPS16 FBXL19 SLC35A1 CDRT15 NELFCD ERO1B SPMIP8 ADAM33 CRBN ANGPTL5 LEMD3 MED12L TMEM255B PSG4 LPA CNR1 AHRR MYH4 EPS8L2 AIPL1 MUC4 ADGRB1 ADAM11 ZNF235 CEP112 TNNT2 TDRD10 CCN2 ITGA10 SCML2 RBMS1 NT5C3A SHROOM3 SFTPA1 HFE PCOLCE FRMPD4 RGS16 CES5A MCM3 SMARCA2 SLC5A4 MAMDC4 SLC25A21 CLSPN EPHB2 LRP5 RGPD2 TEX9 NFATC2 POLE ANO5 PPARA FCRL4 NDRG4 ZNF557 RASSF1 KIF15 CCNK TMEM139 ARHGAP33 WFDC1 CABIN1 KLRD1 PDRG1 DNAJC11 PHF1 RTTN ETV6 JMY DYM KIF17 ZFY APBB1 ABCA13 MAGEC3 PDLIM2 SYT8 COG3 SLC9C2 VRK1 ADAMTS20 CD96 MTOR SLC6A19 ZBTB11 BMX PEX11G HDAC11 G6PD RLN3 GLT1D1 CCR3 GGA1 FAM13C MAP2K5 LMO3 BIRC6 STAG3 SH2D2A CCR1 DPEP3 IMMT NAB1 PDILT PHEX PFN4 EBF3 MYO10 CBX1 TSC1 AMN TAF7L CASZ1 ALDH1A1 RAB28 CHD5 ATF6 PPP2R5E L3MBTL4 SULF2 PTPRT EGF CCDC136 SYN2 ZNF672 DTX2 TSLP RASGRP4 MYH8 DDR2 CYP17A1 ADGRG7 TTLL11 PPL ITGA2 DNAJC13 ANKK1 SLC5A8 PLEKHA6 GRM8 IL9R GCLM FANCE PHF2 TRPM2 GPSM1 KLHL5 PKD1L1 FCGR2B BATF2 CARD6 NFAM1 NFYC GCN1 FBLN1 ACY1 USP37 LARP7 ARMC9 OGG1 TFAM ACER2 TRIM34 ABCC8 ZFP69 BIVM PLCB1 CELA3A CHRNA9 HAND1 FRG2 COL4A6 DENND2C UROC1 STRN3 IL15RA CLCN2 MPL PAPLN PLPPR4 KIFC3 CPAMD8 KLF8 COL8A1 ADCY10 TTC16 PXK A4GNT PADI4 COPS6 IL19 ZFAND5 SKOR1 SUN3 ZKSCAN8 JUP MCM6 RAPGEF5 KRT37 ABL1 DNAH3 SAE1 DDX3Y STRBP NUDT12 CA14 APOL1 PLA2G7 IFT172 RBFOX1 SH3GL3 MAPDA SLC25A13 MAPRE1 QKI SRRM2 BMP1 PRMT5 METAP1 LRRIQ1 ARSG LBR MGAT4B UGGT1 ADCYAP1R1 EEF2K KCNH6 PRAMEF2 RBBP5 MAGI1 HEXIM2 CNTN6 TTLL13 ARHGEF3 CFP ATXN2L SLC2A13 ABCC11 LILRA1 CAMLG ZNF609 ABCG8 ANKRD30A PCNP ETNPPL BCAS4 IL16 LHX9 LAMC3 CBX7 DOK4 MYO3B PPIG TUBGCP2 PILRB CLTCL1 ADCY3 TRA2B CMA1 DAZAP1 TGOLN2 CSMD2 SLC29A4 ZNF148 SLC6A13 UFD1 WDFY2 PRDM12 TECTA LILRB3 FLNA MAST2 TEX101 CASP7 CDC42BPG EPB41L3 PRAMEF5 MAP1LC3B MYO16 TRIM74 SOX13 SMG7 CSHL1 EGR4 XKR3 RAI2 ATP8B3 CDC42SE1 CYRIA GALNT14 ZNF277 SPAG4 SYN3 ERBB4 GRIN3B EXO1 UBR5 TCF12 COL11A2 PPP2R2B CCR6 FCN2 ENTPD2 ZDHHC12 ARNT ARRDC2 DDX42 SHLD2 GEMIN5 TRIP11 ACYP2 GABRA3 PLCH1 SMARCA4 ZNF662 TRIM17 ZMYND12 ADGRL3 MOB1A ADAMTS10 CD226 CFAP100 INPP4A MBIP ING5 SLC4A2 MOCS1
Column: gkp220_nar-02498-s-2008-File009.xls-Sheet1-Test_data_classified_using_the_Bayesian_network
Caption: [Supplementary Data]

Genes (55): TRDN SMYD4 IL36R INSR ARHGAP6 IRAK3 CBFB KMT2A EBF1 TTYH3 MEPE IQGAP3 ZNF343 YEATS2 ETV6 AFF3 EXPH5 BCORL1 EPHA3 GRIK5 USP37 ALS2 TRIM54 XDH ANK3 RBPJL NPY5R FLNA PEG3 GNGT1 VPS13D PDE8B INPP5E CDK12 DGKB KCNH8 SPAST MIGA1 SNTA1 PAN3 KIF7 PPIP5K2 UBR2 FMN2 CDKN3 LARP4 IRX5 DAAM2 CAVIN2 IL9R UCHL5 HAVCR1 SLC4A10 NF1 ELMO1
Column: gkp220_nar-02498-s-2008-File011.xls-oligos-PCR_primers_used_for_experimental_validation_of_the_predictions_of_the_Bayesian_network
Caption: [Supplementary Data]

Genes (52): DGKB TRDN ETV6 ALS2 ELMO1 BCORL1 INSR MIGA1 KIF7 CBFB NF1 CDK12 CDKN3 GRIK5 MEPE DAAM2 FMN2 TTYH3 PPIP5K2 ZNF343 EPHA3 PEG3 VPS13D INPP5E SLC4A10 IL9R AFF3 UCHL5 FLNA SNTA1 CAVIN2 TRIM54 EBF1 XDH GNGT1 IRAK3 IRX5 RBPJL ARHGAP6 IQGAP3 USP37 IL36R KMT2A KCNH8 HAVCR1 LARP4 SPAST EXPH5 YEATS2 PAN3 PDE8B NPY5R
Column: gkp220_nar-02498-s-2008-File010.xls-Sheet1-Unnamed_1
Caption: [Supplementary Data]

Paper: PMC2699507
